Paper: PMC5355714
Source: Rummagene, which extracts columns of genes from supplementary tables. Genes are given as human symbols even where the study used another organism, and not in the table's order.

Column: or-37-01-0041.nxml--Gene_names
Genes (6): CHMP2A, COL5A2, PITPNB, SART3, TGFBR3, UGGT2
